Paper: PMC6193298
Source: Rummagene, which extracts columns of genes from supplementary tables. Genes are given as human symbols even where the study used another organism, and not in the table's order.

Column: 13059_2018_1553_MOESM3_ESM.xlsx-TableS14_HCC_featured_groups-Six_featured_transcript_groups_in_Fig_6a
Caption: a complete strand of origin information acquired by Holo-Seq total RNA pipeline, we identified **3**  Table S5. Known and novel antisense transcripts identified from 10 mESC single cells. Table S6. Core and housekeeping genes displayed in Fig. 3e. Table S7. miRNAs detected in 13 mESC single cells. Table S8 snoRNAs detected in 13 mESC single cells. Table S9. tsRNAs detected in 13 mESC single cells. Table S10. List of miRNAs and their potential target genes detected in 7 mESC single cells. Table S11. Super-enhancers and their regulated master miRNA(expressed) in 7 mESC single cells. Table S12. Super-enhancers and their regulated mRNAs (expressed) in 7 mESC single cells. Table S13. miRNAs detected in 32 HCC single cells. Table S14. Six featured transcript groups in Fig. 6a. Table S15. GO term analysis of transcripts of groups 1, 3, 4, 5 in Fig. 6a. Table S16. List of miRNAs and their potential target genes detected in 32 HCC single cells. Table S17. List of oncomiRs (miR-155-5p, miR-221-5p) and their target gene pairs. Table S18. miRNAs and their target gene pairs expressed in negative correlation (p < 0.05) among Exp-sub II&III. Table S19. Super-enhancers and their regulated master genes expressed in 32 HCC single cells. Table S20. Super-enhancers and their regulated master miRNAs expressed in 32 HCC single cells. Table S21. The matrix of super-enhancer regulated master miRNAs and genes’ expression correlation (Spearman r) among 32 HCC single cells. Table S22. List of gene sets in the right panel in Fig. 7b. (XLSX 2860 kb)
Genes (247): CTSH, UGCG, EFCAB13, THPO, CRADD, RAB37, COL5A2, SECTM1, AS3MT, CNN3, GYS2, PPP1R1A, C2orf72, MARVELD2, ZBTB20, FKBP2, MAPRE3, INHBB, RAPGEF5, SAA2-SAA4, SLC10A5, NDUFAF1, HCFC2, CLMN, TATDN1, ENPP2, FN3K, VNN1, ZNF302, CAPN5, CBR4, ANKS4B, CREB3L3, GANC, HAAO, THRSP, SKIDA1, MYO15B, INSIG2, SLC17A3, GSTM1, CYP4A22, BCLAF3, TMT1B, BBOX1, RGN, APCS, TP53INP1, SPP2, PATE2, CPN2, FAM149B1, PLEKHA6, SLC39A5, ZFP69, SLC22A25, HSD11B1, INHBE, U2AF1L4, EEF1A2, PTH2R, BAGE4, GLRX, CDH1, CFB, DDC, ZNF680, TPST1, CYP4F12, SLC15A1, ETNPPL, HGD, SEC16B, ADH1C, SLC17A4, PLCB1, F7, ABCB11, PIGR, PGLYRP2, PAGE5, NR5A2, FMO4, LDLRAD4, TM7SF2, ETFRF1, ZCCHC9, CLYBL, GPR88, CCDC198, RASSF4, CYP3A7, COPZ2, PDZK1, CYP4F3, TMEM98, ADIRF, TCEA3, SLC30A10, MYO18B, FST, FAXDC2, FCGR2C, CORIN, SLC22A9, MINDY2, SPINK5, ENHO, FBLN7, PIK3AP1, GGT7, TEKTIP1, SLCO1A2, SHROOM2, ACOT12, PBLD, PROZ, C8A, SLC16A2, APOC4, RNF208, SYT3, MASP2, ENPEP, GLYAT, WDR72, CXCL16, ADORA2B, TCEAL1, TGM2, TTPA, SNRPN, GOLT1A, FAHD2A, LYPLAL1, HLF, ANGPTL8, ABCB1, DBH, FAM47E-STBD1, BCL2L10, F9, PRLR, PAQR9, HLX, MAGEC1, SGK2, DUSP10, CLDN3, FAM20A, CD14, RDH16, AADAC, TSPAN8, LRRC20, F10, BCHE, LIPG, INPP1, ZNF44, AMY2B, MAOA, DTX1, PLAAT4, MAP1LC3C, RAMP1, SPON2, PLA2G12B, SLC51A, SMIM14, FOXA2, ABCA10, PON3, VSNL1, MALL, PCDH20, NR1I3, CYP3A7-CYP3A51P, DNAAF4, DAND5, ELFN1, HPGD, YIPF4, CCDC170, IRF6, CCDC91, RFTN1, SSTR1, PHLDB3, HAO1, CHAD, GHR, PCK1, VAMP4, RBP5, G0S2, NTAQ1, PID1, ABCG8, PLPP3, CGREF1, IL1R1, KIF12, HBB, SEPSECS, IFIT2, NUGGC, GSDMB, TMEM106A, SLC25A47, TLCD4-RWDD3, FXYD1, BMERB1, CAMK2N1, BAGE5, LIME1, CHST13, LARGE1, STBD1, FUOM, DEPP1, DYDC1, SAA4, CDO1, CHN2, A2M, DTWD1, MGMT, IFIT5, SLCO2B1, SLC17A2, FKBP11, TMEM150A, MYH14, LRFN5, FETUB, CHST9, CYP2J2, ZNF577, AKR1C2, ENC1, BAGE3, STEAP1, SNURF, PRODH2, SGIP1, ADH6

Column: 13059_2018_1553_MOESM3_ESM.xlsx-TableS14_HCC_featured_groups-Unnamed_2
Genes (31): HDC, SUSD3, BHLHE41, ARHGAP8, RET, HLA-DQA1, RETREG1, AKR7A3, HLA-A, GRHL2, DEFB126, HFE, MLPH, TFF3, PYGO1, HLA-DRB1, TMEM25, ABCC11, CPB1, KCNC2, TSPAN1, CCDC146, SEPTIN4, ZNF154, LYZ, GATA3, USP26, HLA-B, HLA-DQB1, CYB5A, ESR1

Column: 13059_2018_1553_MOESM3_ESM.xlsx-TableS14_HCC_featured_groups-Unnamed_3; 13059_2018_1553_MOESM3_ESM.xlsx-TableS22_Activity_gene_groups-ID_of_gene_sets_for_the_right_panel_in_Fig_7b
Genes (26): REV1, CPA3, GNAQ, HNF1A, CSF1R, BRCA2, JAK2, BRAF, FBXW7, SMO, FGFR2, KIT, CLEC2D, MPL, JAK3, STK11, SLX4, CDH19, ERBB4, VHLL, APC, FGFR1, ALK, SRC, PIK3CA, KDR

Column: 13059_2018_1553_MOESM3_ESM.xlsx-TableS14_HCC_featured_groups-Unnamed_4; 13059_2018_1553_MOESM3_ESM.xlsx-TableS22_Activity_gene_groups-Unnamed_1
Genes (64): C12orf57, NDUFS6, PDCD6, S100A4, AP2S1, TPM2, OXLD1, BASP1, FAM174C, PRSS56, RPS6, COPE, CRIP1, ECEL1, TMEM147, MRPL41, PRSS21, ATP5MC2, SRSF9, EIF3K, NDUFA7, TIMP1, NDUFS5, PSMA7, PFKP, SLC7A5, HMG20B, SLC3A2, TUBB6, PHGDH, C19orf33, TRAPPC5, ATP5PD, S100A6, SLC16A3, PRMT1, RAN, PGLS, TMSB10, MRPL36, TRMT112, CKS2, PLP2, SNCG, ADAM15, MRPS24, ELOB, EXOSC4, RPL39, CRABP2, RUVBL2, NDUFS7, NDUFA1, MRPL2, UQCR10, NPTX1, CYBA, FSCN1, KRT7, POLR2L, NT5DC2, DYNC2I2, UQCRH, CKB

Column: 13059_2018_1553_MOESM3_ESM.xlsx-TableS17_OncomiR_targetPairs-Unnamed_1
Genes (342): EEF2, QRICH1, HOMEZ, FGF2, OGFOD1, POLR2C, STX5, RBM22, CDK2, BCAT1, TRIP13, CDK5, REPS1, FADD, OXCT1, TAB2, ZNF260, EIF3F, PARP1, ACOT7, ZNF703, ZNF384, SLC30A1, CDC37, DNAH17, MTAP, RAB34, CBL, MRPL16, LUZP1, GMPPA, S100A11, DPY19L1, ICAM1, SSU72, INTS10, UROS, AIFM1, SERGEF, JARID2, COPS3, CCN1, NSUN5, CNOT6, GNAS, MRPS34, NUP50, UBA3, DBN1, STRBP, MYBL1, POLE4, EZH1, MBLAC2, CHAF1A, RRAGA, MARVELD1, PALLD, GPT2, SSH2, UQCRFS1, ARFIP2, GRB2, NUP42, BRI3BP, UBA2, CLIC4, CDK4, TNFAIP2, SOCS3, CAMTA1, LDOC1, PHF6, SRSF2, OSTM1, CIAO2B, PYGL, UBE2J1, STAG2, MTFMT, IFT38, EIF4E2, PRR13, LUC7L2, PTMS, DR1, SPIN1, MCAM, ZNF207, TXNDC12, MPZL1, ATPAF1, UBXN1, INPP5F, MAP3K14, NAA50, EPRS1, SUZ12, PLAUR, ATP6V1H, TOMM34, SLC12A4, CFL2, TRIM32, PSIP1, TLE4, ANKFY1, KIF3A, ASNS, SACM1L, UBL3, PEA15, NCAPG, NCAPD2, SNTB2, KIF22, FMNL2, SLC35F2, TFCP2, OBSCN, GCFC2, TMEM70, DIAPH3, OLR1, CCDC137, CD109, CDKN1C, ATP6V1C1, SPECC1, RBM42, AIMP1, NOLC1, EXOC2, IFT25, CSE1L, ANXA2, DOCK1, EEF1E1, SYPL1, N4BP1, PPP5C, MSH6, WWC1, NASP, RRM2, SMARCA4, PRSS21, AXL, PSAT1, SIRT1, BRPF3, HERC4, AURKA, ZDHHC24, EPB41L2, RPL39, GNB4, PDE3A, AURKB, ATP13A1, ZSWIM7, E2F2, TPRKB, LARS1, MFF, ERCC6L, AGTRAP, MYPN, XPNPEP1, FOXE1, PAM16, CTNNBL1, FUBP1, MYG1, SLX4, C21orf58, RAP1B, CDC40, PLXND1, HK2, FIP1L1, TSPAN14, ZSWIM6, LSM3, TNFRSF10A, POLR1B, LRRC59, NSA2, YEATS2, ZNF749, DDB2, HNRNPA1, EXOSC2, DET1, CHAF1B, IER3IP1, INPP5A, ADD3, WDR11, OSBPL10, ANTXR1, ABCC4, DNMT1, FSTL1, CCND2, MRPS16, MXI1, PRKAR2A, BAK1, NFATC2IP, PHGDH, TRMT1, UBTD2, GET1, RNF2, NFYC, UBE2J2, CCT2, TOR2A, CEP55, IL17RB, RDH13, REV1, MARCKS, LY6K, ALDH9A1, DAG1, GMPS, PPM1G, TMEM167A, PLK1, CMSS1, SNX6, RCN2, PRNP, MTHFD2, PODXL, TYSND1, SMAD3, MECP2, CSNK1G2, FNBP1, TPBG, SMAD2, QPCTL, RAD18, TBC1D14, SEC24B, EIF2B5, IKBKE, MRPL18, FOS, RIMKLA, QSER1, SLC7A1, SLC25A19, CIAPIN1, SMAD1, PHACTR2, SLC1A5, EIF4A1, MACROH2A1, ZKSCAN5, FLNA, PRAF2, RAD23B, SLC39A10, TRIO, CBFB, KCTD5, NFKB1, CARS1, PPP2R2A, RPL27A, MPP2, FZD2, MAP3K10, KDM1A, THOC7, PDK1, STAT3, RPL15, TAF5L, NES, TXNRD1, RPS20, GABARAPL1, MITF, VANGL1, CLTA, TSLIG3B, KRCC1, FAR1, BCL7C, VBP1, SLC11A2, DEK, CS, PRIM1, TWSG1, GEMIN5, UBQLN2, ASB6, DYNC2H1, OVCA2, GAR1, RPTOR, PLEKHA2, ANKRD49, IFNGR1, ESRRA, EXOC3, NMD3, MAT2B, CARS2, EIF2B2, TSPAN3, NDUFAF3, SP1, VEZF1, CDKN2A, ZNF556, MYO10, PCCB, PACSIN3, ZNF500, RO60, SMARCE1, COL4A2, THBS1, TNPO1, CHRAC1, HSPA4L, VPS18, TBCA, CYFIP1, DDRGK1, PDE12, MATR3, POLR3F, HES7, PSMG1

Column: 13059_2018_1553_MOESM3_ESM.xlsx-TableS18_NegCorPairs_in_Exp23-Unnamed_1
Genes (1082): ATP1A3, PPTC7, RUNX1, HECTD1, REV3L, RPS3A, ELAVL2, FOXP1, ZBTB16, MEAF6, HADHB, CHRNA2, EPHA4, PTCD3, TMTC3, UBE2L3, YWHAZ, HSPA8, EP300, CA12, GSG1, XKR8, DHTKD1, SLX4, TGFBR1, ODAPH, PCCB, ARSA, TPD52, ATP1B3, TCHP, GSTM4, CNNM2, SLC5A6, FOSL1, ADAT2, EMX2, MYLK3, EIF2A, GRB2, RAB10, PLEKHG4B, ERBB2, PIGR, ADAMTS4, XPO4, GSK3B, TATDN3, TRAPPC2, GOSR2, TNFRSF10A, PPL, GLCCI1, CAPRIN2, MTMR10, FYN, PSIP1, STK3, PLRG1, GPHRA, NDUFAF7, ENPP4, FAM177A1, HPR, RPL31, KIAA1958, ZNF638, ZMAT3, RBBP9, CCNA2, GNL3L, ZKSCAN1, ARPC5, SGTB, HOXA10, RUNX2, CSNK1D, PIK3CA, ANGEL2, PSMD11, FAHD1, THAP2, PEX1, ATXN3, TRIM68, HNRNPF, FLOT2, ABCG2, FOSL2, SLC22A23, TRIM24, ITPRID2, GNG5, RIOK2, IST1, ZNF426, PLD1, TSPAN1, RIF1, DAND5, SOAT1, CACNA1C, TMCO1, MSMO1, DENND2C, HHLA2, NUP62, DNMT1, HPSE, SRSF1, EEF2, PSMD13, TBCK, SLC35F5, TMC5, RAP2A, IL23R, WNT4, GATAD1, SIAE, HACL2, KAT2B, HSF1, MISO1, UBE2W, SEC23B, LUC7L3, HOXA5, BRD3, ETS1, PPDPF, KLRD1, KREMEN1, ZDHHC20, AXL, DNM1L, ARPP19, AKT1, TRAF3, OSBPL8, KIF5B, KLHL9, VSNL1, SMARCD1, ROCK1, TFAP4, UBAC2, HSD17B12, AS3MT, CIC, SH3TC2, SKI, SUGP1, FMC1-LUC7L2, NPM1, ALDH7A1, PKD1, SYNE2, GIGYF1, PLA2G12A, LUC7L2, KLHDC8A, FNDC3A, SNAP29, MYB, PDCD4, TOP1, COL22A1, FTH1, OTUD3, TOM1, FGA, LDLR, H2AZ2, CAPZA1, VEGFA, TRAF5, SSX2, WAC, OPA1, MOAP1, MED15, GNB1, RPL24, RAB12, EFHD2, ANK3, NAA15, TULP4, BCL2L2, FZD6, ARL8B, ZFHX3, NUP155, CNBP, RAP2C, ARMC10, TMC7, NUP210, ZC3H18, ARID3A, WDR77, ACVR2B, ALG3, TSC22D2, NAA20, STRBP, HERPUD1, MATCAP2, MARVELD2, TSR1, ZNF329, SSRP1, HRAS, LRRC8B, GINS4, CUL2, KLF8, ITGB8, MED16, FDPS, ZCCHC4, ALKBH4, DR1, COPS7B, RPS27, KLC1, VOPP1, MLLT6, WDTC1, DERL2, ATCAY, TMEM127, AP2M1, DUSP5, ALDH9A1, KIT, TDRD1, NUP93, NOTCH3, CCND1, C17orf75, SCARB2, CDKN2A, H2AC12, RPS27A, LMNA, RANGAP1, BTG2, VENTX, MAZ, DCTN6, HSP90AA1, TMEM41A, RGS3, NRP2, DSTYK, G3BP1, TOMM22, VWA8, DNAJC10, FER, SIX4, CLDN12, MTA3, PKNOX1, TRMT9B, KLF3, PPP2R2A, CD151, QPRT, PRPF38A, DOCK4, CTTN, TXNDC16, HSPA5, NME6, GXYLT1, MGMT, SNW1, BAZ2A, PTP4A2, MLX, CBX2, PAIP1, VANGL1, SDCBP, ATP6AP2, TMEM109, PRKD3, SMAD4, CDH1, TIMM10, HMGB2, ICMT, MDM2, BMP2K, HGS, CTNNB1, ZNF519, GTF2H1, ADIPOR2, BCOR, DBT, UBR5, DHX35, POLL, LRIG3, HSPE1-MOB4, IGLON5, SMAD7, TPGS2, HADH, GTF2H2, GJA1, BCAT1, ZNF286A, SIN3B, TBC1D24, RPS15A, MAGI1, IL12RB2, PLCG1, PCNP, NIN, PPARG, RASEF, DENND11, TNKS, RNPS1, ATAD3C, RAB11FIP4, MGAT4A, PASK, PHAX, NLRP9, RPL23, MYO1C, INTS3, CADM1, TRAP1, SLC38A2, RAB2B, IRF1, DDX52, PHAF1, CHTOP, PDK2, SUN2, STK4, GATA3, HAS2, FRS2, TMTC1, MIER3, TNIP1, WASL, MOB4, ENG, UBOX5, MATR3, WARS1, FANCC, NDUFB6, HSD3B7, IPO8, APOBEC3F, NDUFA5, PPP1CA, ZC3H4, DTWD2, H2BC5, PARP6, UGDH, U2SURP, HOOK3, RPS24, IGF1R, RPRD2, PEBP1, SNAI2, ZNF417, SACK1G, SP1, PIM1, PLEKHA8, RAB22A, RPL19, POLR3A, NCSTN, FXR2, PELI1, SLC5A3, SPATA6, MET, MBNL1, TOB2, SLC12A7, SMAP2, TTL, TRA2B, SNRPC, SREK1IP1, ANKLE1, RND3, ZDHHC8, IPO5, PRELID1, ADAM17, RLIM, EXOSC2, MYO5A, TRIM37, NUP98, CREBRF, UBA2, CHTF8, HIP1, LAPTM4A, CYP4F11, POU2F1, UBTF, ANG, CDIPT, TRIM23, PDGFRA, MAFG, PPARGC1B, ZFP64, HACE1, CCNG1, TP53INP1, SMC2, C19orf53, PDE4C, RNASEH1, IFRD1, OSTF1, ELK4, LCOR, FBXO9, ZNF652, NLRC5, SLC25A32, SPOPL, TMEM59, ITGAX, SMARCA1, NT5DC3, FLVCR1, ZBTB34, RPS6KB1, CIAPIN1, TOP2A, PIP5K1A, H1-2, NAV1, ATOX1, GABARAP, NUP43, STAT5B, ZNF865, DNAJB4, KIF3B, SNTB2, SUB1, SYPL1, HYOU1, IRAK2, RNF11, BRPF3, PDPR, BACH2, SNED1, RAB11FIP1, CPPED1, PLAGL2, AHSA1, RAB13, JAKMIP2, KHSRP, EIF2S1, TOX4, MCTS1, ARK2N, ATL2, PAK2, SYNJ1, DSC3, ORC1, SUCLG2, ZNF670, PPP2CB, RTN2, TRIM65, CELF1, FOCAD, AUP1, LGALS3BP, SRC, SFXN1, PCOLCE2, HNRNPM, XRN1, PDGFRB, RPS16, FBXW7, MSL1, KLHL28, SMCHD1, STK17B, ATXN1L, GRPEL2, SAR1A, MCC, LRP3, ZNF598, SMAD9, IFNAR2, IDS, UBAP1, ZBTB5, EPHA2, NAA40, SNX15, ACBD5, THEM4, GANAB, SREK1, TPRG1L, ZNF738, BZW1, CRY2, ADM2, IVNS1ABP, KIAA1191, STK24, CPA4, FAM20B, ZNF431, UGCG, APBB2, TP53, KIF3A, NAV3, NACC2, ELL2, ZNF839, DNAAF10, ZNF460, MFSD2A, MEPCE, EIF4E, RNF144B, PRR12, AFG2A, PABPN1, ARGFX, MTX3, FUBP1, NAA25, RAB33B, MMAB, ZNF492, ATL3, ZNF318, VPS33A, PLXNA3, PRPF40A, SLC25A44, TMED10, ZNF696, YY1AP1, STRADB, ZNF429, POLR1G, MEGF8, YIPF2, AKR1D1, NRG1, DICER1, LRIF1, WEE1, SPCS1, ZNF680, RFK, CISD2, SIRPA, RBPJ, YWHAB, GM2A, AMOTL1, ESYT1, METTL2B, PRKAA2, ERLIN2, CAV1, UQCRB, CAV2, IFT54, SMAD2, YOD1, TTPAL, GRN, MFSD6, C3orf70, VHLL, KIAA1143, MCM8, CDK4, BRAF, GNL3, GRSF1, ZNF704, BFAR, TRAPPC10, GPR82, CTBP2, STK11, ATG9A, CLIC5, BCL2L2-PABPN1, DNAJC21, PLEKHA1, GOLGA4, PALS1, RAB1A, LIAS, RGS2, ATN1, GOLPH3, DCAF6, RNF138, RIPK2, NOS1, NAA50, IPO7, PSMA5, RPL21, CD164, OSMR, KANK1, ACADSB, POM121, PIK3CD, RAB21, BBX, DIAPH1, HAL, BRCA1, CDC5L, ZBTB10, MCM7, NUP160, DDX21, TGOLN2, COX6B1, MYC, HIVEP3, PTEN, ANKRD36, FOXRED2, DOCK3, NDUFB11, MYADM, MYPN, FRAT2, CD44, SF3B3, UBA6, ARID1A, CTDSPL, DDX46, FEM1A, NUP50, RASSF8, CYP20A1, NUBPL, ITSN2, SEC14L4, TMED4, KPNA2, PTPN11, MTMR9, CDX2, IGSF3, TRMT2B, ARNT, NPTN, COQ10B, APEH, RHOA, PRRG4, LMF2, APP, MAN2B2, CDK12, NXPE3, RETSAT, CBX5, BKGD, SRRD, MAP3K7, RGS6, CALD1, COPA, ATP7A, PAIP2, M6PR, MED18, FIG4, CHD4, RELN, PSME4, GOSR1, ERCC1, RESF1, RIMOC1, PDS5A, RECK, SLC30A3, ARL1, RRN3, MPL, SP4, TIMELESS, FBXO3, HYCC2, PPP2R5E, TMEM192, NRN1, ABCA6, PVR, RBBP6, ZEB1, TSPAN31, B4GALT1, SURF4, CALM1, IARS1, RNF111, KRT10, PHC2, TP53BP2, INKA2, SLC7A11, TIAM1, PSPH, PDLIM5, RABGAP1L, RPL4, RUNDC1, SMAP1, PATL1, LETM1, NOL9, TCF20, YIPF5, PCDHGB4, TMEM254, DHODH, CNOT2, TUBD1, MYO18A, ARID4B, ATXN7L3B, YES1, ZFP14, VSIG10, SLCO4C1, CAMK2N1, ATP5F1A, CERS1, EXOC3, ABLIM1, SH3PXD2A, TXNL1, MLLT1, SYNE3, STC2, CNEP1R1, UTP20, RPL7L1, MCM6, MROH1, GFPT1, PLAG1, DIO2, TFEB, BUB1, KHNYN, PSD4, EMC1, ANP32E, MAU2, AKAP10, PAFAH1B1, ARHGAP29, VAV3, BCL2, PIK3C2B, IKBIP, CHST6, RRM1, EZR, B3GALNT2, THBS1, TNFAIP1, FMN1, SMIM14, NEURL4, LPGAT1, SLC39A6, ELF4, ELP2, GABARAPL2, TCF7L2, LMAN1, IL6R, FOXA1, SSX1, TPM4, RAP1B, PRKAR2A, SIPA1L2, ADI1, DIS3, ZNF384, NDUFA9, COL3A1, TOMM40, CSF1R, PIGO, CPEB4, NUP42, EGFR, DIABLO, DNMT3A, NEUROD2, FGFR2, ACAP2, JAG2, RDH11, IER5, EREG, AKAP1, ZNF557, EID1, POFUT1, CDV3, ZNF154, MDM4, TOB1, MED21, CTH, ATXN2L, FLNA, IL17RA, ZNF566, HMGB3, GPD2, BBS5, KIF13A, TP73, RNF41, ZBTB24, MRPL35, CEP250, PCYOX1, NONO, KANSL3, CCDC117, CACNG8, RRAGD, ZSCAN22, UTP15, RBM39, MMS22L, TPD52L2, SNX4, UPF3B, DZIP1, FANCI, GALNT6, TNPO1, ANP32B, PIK3R4, DVL3, PHF12, APEX1, GNAS, TOR4A, CDS2, ENTPD4, POLH, SLC22A3, TXNIP, S100A6, GAPVD1, POFUT2, AHCY, RRP15, PDGFA, WDR3, CHMP1B, RPS15, TRAK1, THRAP3, DSE, TNS3, NRBF2, TFAM, DHX8, PPAN, SRRM4, MMADHC, MYO19, HNRNPUL1, AK2, SLC1A1, COL12A1, KATNAL1, NRAS, GTF2E1, CHEK1, CREBBP, NASP, ENC1, ORC6, TFPI, ZNF585B, PUS7, IQGAP1, SFXN3, CD59, MTHFR, FAM229B, GABPB1, DPP7, JAK1, CLEC2D, MSRB3, TLK2, UBQLN4, SSX2B, AGPAT3, NAB1, TUBA1B, TNFRSF21, CCP110, CLOCK, TFDP2, MELK, PLS3, CSDE1, NOTCH1, ACTR2, ATP2B4, NACC1, ZNF107, KLHL15, RBMX, EMP2, TIPRL, ESR1, MUC2, VAPA, PSD3, DLGAP3, ERN1, MIDEAS, GGA2, TAB1, BLTP2, RB1, CANX, RAB3D, KRAS, CSE1L, RAD51C, TMEM179B, NUFIP2, C11orf24, SMOC2, PTAR1, TMPRSS3, DNAJB6, LYPLA1, EIF4H, EDEM3, MASTL, SOX4, CLSTN3, HAUS6, C1S, BCL6B, BRWD1, NDUFS2, NUGGC, PQBP1, ARHGAP12, OCRL, ALK, PHF20L1, LAMC2, ACTR1A, KIF4A, C6orf62, NUMB, SFXN2, CD2AP, CCL22, NEK9, PGPEP1, UBAP2, USP6NL, CEP20, MIDN, FDXACB1, LONRF1, EML1, ZNF766, PRKCD, USP15, TAF9, AP3M1, URGCP, KIF24, UQCR10, MACC1, RTN3, WDR13, FLCN, RBL2, SND1, DNAJB9, MTFR1L, RBM19, MOB3A, CHCHD3, DGAT1, PTP4A1, ACAD8, ARHGAP32, ABI2, LGALS1, ZFP30, TXNDC15, USP32, ZC3H11A, VDAC2, EFCAB14, SON, SATB2, JUNB, GTF3C1, ADPGK, SMARCB1, ALG10B, MARCKS, NEMF, TCTN2, MARK2, RPS23, CDCA2, EIF1AX, MBNL2, CKAP2, G3BP2, SOCS4, TRIM56, CDC50A, CPEB3, PLIN5, ITGBL1, SNAPC1, ERCC3, YBX1, POLR2A, LEMD3, BRD8, MOCS3
